Source: Rummagene, which extracts columns of genes from supplementary tables. Genes are given as human symbols even where the study used another organism, and not in the table's order.

Genes (6): IMPDH1 PDCD2 RHO RP1 RP2 RP9
Column: 13690_2022_Article_993.pdf-3-Reference_number; 13690_2022_Article_993.pdf-5-Parent_Table_1

Paper: PMC9686116
